Paper: PMC7250242
Source: Rummagene, which extracts columns of genes from supplementary tables. Genes are given as human symbols even where the study used another organism, and not in the table's order.

Column: Table_2.XLSX-Sheet1-Table_S2
Caption: to detect these mutations. The 59 primer pairs for this PCR were listed in **Table S2**  Click here for additional data file
Genes (12): CDKN2A, ERBB2, FGFR3, HRAS, KMT2A, KRAS, MET, PIK3CA, PLEKHS1, TERT, TP53, VHL
